Gene lists read by software from the paper's tables and supplementary files (Rummagene). Names were converted to human gene symbols, whatever the organism studied; row order is not kept.

Genes (8): F10, F7, F8, F5, F2, F9, ATP5PF, F3
Column: main.nxml--No
Caption: Besides, Tables 3, 4, 5, and **6**  The mean value of BVR for 30 runs to illustrate the performance of FPSO in respect of controlling the cost of burned forestF1F2F3F4F5F6F7F8F9F10

Paper: PMC7232107
